Gene lists read by software from the paper's tables and supplementary files (Rummagene). Names were converted to human gene symbols, whatever the organism studied; row order is not kept.

Genes (33): PLEKHH3, PLOD2, FDXACB1, FAM186B, TNNC2, PIGQ, FAM184A, STRC, GOLGA6L7, ZBP1, DOCK9, ZC3H12D, MAMLD1, TSKU, DNASE1L2, ZNF74, RPL21, PYGL, MBP, PLAGL1, LHX9, GDI2, COCH, CCL2, LIG4, MEX3A, TSPAN10, PLCB1, TSHZ2, FKBPL, DPY19L3, MEST, TEX28
Column: fcell-08-564648.nxml--HighBMI_Non-CRC_vs_LowBMI_Non-CRC
Caption: Non-CRC, there were over 2000 probes that were significantly regulated (adj p-value < 0.05) (**Table 5**)  Top 20 up- and down-regulated genes in CD8 T cells treated with EVs from Non-CRC, CRC (regardless of BMI), and PBS (control)GeneIL2B3GNT5CTTNPDGFACD200NR4A2CCL22CISHCISD2SNRPEP3SLC16A1ANKRD36CGOLIM4C17orf58FAM210AMBCTC-543D15.1IRF8XIRP1CCL17CMKLR1PTGDSFCRL6ZNF683AC007743.1CD244AC011286.1FGRNMUR1RAB37RPS3GLTSCR1CD86KLF2NAALADL2SLC5A2SPON2PACSIN1DAPK2

Genes (33): RGS16, SFRP2, PGGHG, DOK5, KRTAP19-8, PTPRN2, IL17F, GNB5, CALD1, IL9, CORO1B, ITGB2, IL31, SLIT3, IFIT1, CCR2, PPP1R14C, PHEX, PTPRK, EEF1A1, OTOP1, INSM1, IL3, PTPN3, TMEM54, SLC6A9, LHX1, KIF1A, GDF15, OTULINL, TMSB15A, RLN1, CCL17
Column: fcell-08-564648.nxml--Unnamed_4

Genes (35): CCL17, CTTN, FCRL6, FGR, RPS3, CISH, NR4A2, IL2, NAALADL2, DAPK2, SLC16A1, C17orf58, B3GNT5, NMUR1, CD86, KLF2, ZNF683, MB, BICRA, PTGDS, SPON2, MIMS1, CD244, ANKRD36C, PACSIN1, CD200, CISD2, IRF8, GOLIM4, CCL22, PDGFA, CMKLR1, XIRP1, RAB37, SLC5A2
Column: fcell-08-564648.nxml--Unnamed_8

Genes (31): ADGRL2, CYYR1, ZSWIM5, SERHL2, OR1J4, HOXA7, OR4F21, SLC25A25, ALDH1A1, OR10V1, ZHX3, TRERF1, PSTK, KCNQ5, SPANXB1, FAM178B, MBP, CINP, CNKSR2, PABPC4, KLHL15, AKAP9, TINAG, EPHX4, NUTM2B, INTS2, IL17F, OCLN, KIF3C, MTMR2, POMGNT2
Column: fcell-08-564648.nxml--HighBMI_CRC_vs_LowBMI_CRC

Genes (35): IL9, DAPK2, IL3, DIRAS3, B3GNT5, ZNF683, NMUR1, RGS16, CTTN, SCHIP1, PTGDS, IL2, CD244, ACSM2B, STMND1, KRT1, FGR, SPON2, IFIT1, RASGRP2, CD200, INSM1, FCRL6, IL24, PTPRN2, PHLDA2, IL31, CCL18, CCL17, KLF2, DOK5, CISH, CMKLR1, FRY, RAB37
Column: fcell-08-564648.nxml--CRC_vs_Non-CRC

Paper: PMC7726136
